Paper: PMC10802404 (part 2 of 4)
Source: Rummagene, which extracts columns of genes from supplementary tables. Genes are given as human symbols even where the study used another organism, and not in the table's order.

Column: media-5.xlsx-Top_genes_each_iNMF-Unnamed_12
Genes (93): ABCA9, ABI3BP, ADAM12, ADAMTS12, ADAMTSL3, ADH1B, ARHGAP10, ARHGAP42, BICC1, BNC2, C3, C7, CALD1, CCDC102B, CCDC80, CCN1, CCN4, CDH11, CFH, CNTN4, COL6A3, CPED1, CRISPLD2, CYP1B1, CYP7B1, DCN, DDAH1, DOCK1, DOK5, EFEMP1, EGFR, EPB41L2, EPHA3, EPS8, ERRFI1, F3, FAP, FBN1, FGF7, FHL2, FLRT2, FMO2, FNDC3B, FOXP2, GATA6, GEM, GFPT2, GHR, GPC3, IGFBP7, IL1R1, LAMA2, LHFPL6, MAML2, MICAL2, MMP19, MYOF, NFIA, NFIB, NID1, NR4A1, OSMR, PARD3B, PDE1A, PDE3A, PDLIM3, PDLIM5, PDZRN3, PEAK1, PLSCR4, PRKG1, PRRX1, RBPMS, ROR2, SAMD4A, SEMA5A, SERPINE1, SLC22A3, SLC2A3, SLIT2, SMOC2, SPATS2L, SULF1, SVEP1, SVIL, TENM4, TFPI, THBS1, TNC, TWIST2, UACA, YAP1, ZFPM2

Column: media-5.xlsx-Top_genes_each_iNMF-Unnamed_13
Genes (99): ACTB, ACTG1, ARHGDIA, ATP1B1, ATP5F1E, BASP1, BEX1, CADM3, CALM1, CALM3, CALY, CD24, CFL1, CHGA, CHGB, CHRNA3, CKB, CLU, CYB561, DBH, DHCR24, DKK3, EEF1A2, EEF2, EIF1, ELAVL4, GAL, GAP43, GAPDH, GNAS, GNG3, H2AZ1, HAND2, HINT1, HSP90AA1, HSP90AB1, HSPA8, IDS, KIF1A, KIF21A, KIF5A, KRT19, L1CAM, MAP1A, MAP1B, MARCKS, MARCKSL1, MLLT11, NDRG4, NEFL, NEFM, NNAT, NPY, NSG2, OLFM1, PCSK1N, PEBP1, PEG10, PHOX2A, PHOX2B, PPIA, PRPH, PTMS, PTPRN, RAB3B, RGS4, RTN1, S100A6, SCG2, SCN3B, SNCG, SRP14, STMN1, STMN2, STMN4, SYT4, TAGLN2, TH, THY1, TIMP2, TMSB10, TMX4, TPI1, TPPP3, TSPAN7, TUBA1A, TUBA1B, TUBB, TUBB2A, TUBB2B, TUBB4B, UBB, UBC, UCHL1, VAT1, VAT1L, VGF, YWHAG, YWHAH

Column: media-5.xlsx-Top_genes_each_iNMF-Unnamed_14
Genes (99): ACTB, ACTG1, APOO, ATP5F1E, BAIAP2L1, CALM3, CFL1, COX4I1, EEF1A1, EEF2, EIF1, FAU, FTH1, FTL, GAPDH, H2AZ1, H4C3, HINT1, HSP90AB1, HSPA8, MARCKS, MARCKSL1, MECOM, NACA, OOEP, PEBP1, PFN1, PPIA, PTMA, PTMS, RPL10, RPL11, RPL13, RPL13A, RPL14, RPL15, RPL18, RPL19, RPL23, RPL23A, RPL27, RPL27A, RPL28, RPL29, RPL3, RPL30, RPL32, RPL34, RPL35, RPL35A, RPL36, RPL37A, RPL38, RPL4, RPL41, RPL6, RPL7, RPL8, RPLP0, RPLP1, RPLP2, RPS11, RPS12, RPS13, RPS14, RPS15, RPS16, RPS18, RPS19, RPS2, RPS23, RPS24, RPS27, RPS27A, RPS3, RPS4X, RPS5, RPS6, RPS7, RPS8, RPS9, SERF2, SH3BGRL3, SLC25A6, SRP14, STMN1, TMSB10, TMSB4X, TPI1, TPT1, TUBA1B, TUBB, TUBB2B, TXNRD1, UBA52, UBB, UBC, UQCRB, YBX1

Column: media-5.xlsx-Top_genes_each_iNMF-Unnamed_15
Genes (93): ACSL1, ADGRE2, ANPEP, APOBEC3A, AQP9, BCL2A1, C5AR1, CD300E, CD44, CD55, CEBPB, CLEC4E, CLEC7A, COTL1, CR1, CSF3R, CSTA, CTSS, CXCL8, CYRIA, DOCK2, DOCK8, DUSP1, EMILIN2, EREG, FCER1G, FCGR2A, FCN1, FOS, FPR1, FTH1, G0S2, GK, GLUL, GPAT3, HCK, HIF1A, IL1B, IL1R2, IL1RN, IRAK3, ITGAX, ITGB2, JAML, KCNE1, KYNU, LAPTM5, LCP1, LILRB2, LRRK2, LST1, LYN, LYZ, MNDA, NAMPT, NLRP3, OLR1, PID1, PLAUR, PLEK, PLSCR1, PLXDC2, PTK2B, PTPRC, RAB31, RBM47, RGS2, RILPL2, RNF144B, S100A11, S100A12, S100A4, S100A8, S100A9, SAMSN1, SAT1, SERPINA1, SIPA1L1, SLA, SLC11A1, SLC2A3, SRGN, STK17B, TBXAS1, THBS1, TLR2, TNFRSF1B, TREM1, TYMP, TYROBP, VCAN, VNN1, ZEB2

Column: media-5.xlsx-Top_genes_each_iNMF-Unnamed_16
Genes (90): ADAMTSL1, ADGRG6, ALDH1A1, ANXA1, ANXA2, ARHGAP15, ARHGAP24, ARHGAP42, CADM2, CDH19, CDH6, CHL1, CHST9, CLIC4, COBL, COL18A1, COL5A2, COL8A1, CRYAB, CYP7B1, DMD, DOCK1, DOCK5, EDNRB, EPB41L2, FIGN, FRMD6, FST, GALNT17, GAS7, GLI3, GLIS3, GSN, GULP1, HMCN1, IL1RAP, IL1RAPL1, IL1RAPL2, INSC, ITGA1, ITIH5, KCNS3, KHDRBS3, KIAA1217, KIRREL1, KIRREL3, LRMDA, LRRTM4, MAML2, MOXD1, NAV2, NCAM2, NEGR1, NGFR, NKAIN3, NRXN1, NRXN3, NTM, OLFML2A, PAPPA, PARD3B, PCDH9, PLA2G4A, PLAT, PLP1, PLPP1, PLXDC2, PMP22, PPP2R2B, PTPRJ, PTPRZ1, RELN, RGS16, S100B, SAMD12, SAMD5, SEMA3C, SHISA9, SLC35F1, SNCA, SNTB1, SORCS1, SOX6, SPARC, STARD13, TENM3, UTRN, XKR4, ZEB2, ZNF536

Column: media-5.xlsx-Top_genes_each_iNMF-Unnamed_17
Genes (90): AGBL4, ALCAM, ALK, ANKFN1, ARHGEF28, BMPR1B, CACNA2D3, CADPS, CAMK4, CCSER1, CHGA, CHGB, CHRNA3, CHRNA7, CNKSR2, CNTN1, CNTNAP2, CNTNAP4, CREB5, DBH, DGKB, DPP6, EBF1, EFNA5, ELAVL4, EPHA5, EYA1, EYA4, FGF14, FMN1, GCH1, GNGT1, GPR158, GRIA4, GRM8, HAND2, HS6ST2, HS6ST3, ISL1, KCNB2, KCND2, KCNH7, KCNQ5, KIF26B, KLHL13, LRGUK, MAPK4, MEIS2, NCKAP5, NELL2, NRCAM, NTNG1, NTRK1, NXPH1, PACRG, PCLO, PHOX2A, PLXNA4, PRUNE2, PTPRD, RAB3C, RBFOX1, RGS5, RGS7, ROBO1, ROBO2, RYR2, SDK1, SEMA6D, SLC18A1, SLC18A2, SLC6A2, SLIT3, SOX4, SPOCK1, STAC, SYN3, SYT1, TENM3, TFAP2B, TH, THSD7A, TMEFF2, TMEM132C, TNR, UNC5C, UNC5D, VSTM2A, ZFPM2, ZNF804A

Column: media-5.xlsx-Top_genes_each_iNMF-Unnamed_18
Genes (96): A2M, ADAMTS1, ADAMTS6, ADAMTS9, ADGRF5, ADGRL4, ARL15, BCAM, BMX, CAV1, CD93, CDH5, CFH, CLDN5, CLEC14A, CRIM1, CXCL2, CYYR1, DEPP1, DKK2, DLL4, DOCK9, EDN1, EFNB2, ELMO1, ENPP2, EPAS1, EPHA4, ERG, ESAM, EVA1C, FAM107A, FBLN2, FBLN5, FBN1, FILIP1, FLT1, GJA4, GJA5, HEG1, HEY1, ID1, IGFBP3, IL33, ITGA5, JAG1, KCNJ2, KCNN3, KCTD12, LIMCH1, LMCD1, LMO2, MAST4, MCTP1, MECOM, MEDAG, MET, MGP, MMRN2, MYO1E, NHERF2, NKAIN2, NOTCH4, NPR3, NUAK1, PALMD, PCSK5, PECAM1, PLPP1, PODXL, PREX2, PTPN14, PTPRB, PTPRM, RASGRF2, RHOB, RNF144B, S1PR1, SAT1, SEMA3G, SLC45A4, SMAD6, SOX17, SOX18, STC1, STOM, SULF1, SULT1B1, SWAP70, SYNJ2, TCF7L1, TGM2, THSD7A, TM4SF1, UTRN, VEGFC

Column: media-5.xlsx-Top_genes_each_iNMF-Unnamed_19
Genes (94): ABCA1, ADAP2, ANKH, AOAH, ARHGAP18, ATP8B4, BNC2, CD163, CD163L1, CD84, CD86, CHST11, CLEC7A, CMKLR1, CPM, CPVL, CSF1R, CSF2RA, CTSB, CTSL, CYRIA, DOCK2, ELL2, EPB41L2, EPSTI1, FAM20A, FCGR2A, FGD2, FMN1, FPR1, FPR3, FRMD4B, GLUL, GPR137B, HIF1A, HNMT, IL18, IL2RA, IQGAP2, ITGAX, ITPR2, KCNMA1, KLHL6, KMO, KYNU, LCP2, LGMN, LRMDA, MAFB, MAP3K8, MERTK, MITF, MRC1, MS4A4A, MS4A4E, MS4A6A, MSR1, NABP1, NHSL1, NPL, PDGFC, PLA2G7, PLSCR1, PLXDC2, RAB20, RAB31, RBM47, RGS1, RNF144B, RREB1, SAMSN1, SAT1, SELENOP, SFMBT2, SIGLEC1, SLC16A10, SLC1A3, SLC9A9, SLCO2B1, SRGN, STAB1, SYK, TBXAS1, TFEC, TFRC, TGFBI, THEMIS2, TLR2, TNFAIP2, TNS3, TRPM2, TYMP, ZEB2, ZNF331

Column: media-6.xlsx-Differentially_expressed_genes-Table_S5_Differentially_expressed_genes_across_malignant_cell_clusters
Genes (187): ADAM23, AKAP13, ALDH1A1, APOE, APOLD1, ARHGAP15, ARHGAP24, ARHGEF26, ASPM, B2M, BGN, BRIP1, C7, CCN1, CCN2, CD74, CDH19, CENPF, CLIC4, COL18A1, COL1A1, COL1A2, COL28A1, COL3A1, COL4A1, COL4A2, COL5A2, COL6A2, COL6A3, COL8A1, CRISPLD2, DIAPH3, DOCK1, DOCK5, EEF1A1, EHBP1, EPB41L2, FIGN, FNDC3B, FOS, FOSB, FOXO1, FTH1, FTL, GALNT17, GAS7, GINS3, GLIS3, GPM6B, GULP1, HLA-B, HLA-DPA1, HLA-DPB1, HLA-DRA, HLA-DRB1, HMGB2, HSPA1A, HYCC1, IGFBP4, IGFBP7, IL1RAP, IL1RAPL1, IL1RAPL2, ITGA1, ITGB8, JUN, JUNB, KCNMB4, KIAA1217, KIRREL3, LRMDA, MAML2, MEF2C, MGP, MT-ATP6, MT-CO1, MT-CO2, MT-CO3, MT-CYB, MT-ND1, MT-ND2, MT-ND3, MT-ND4, MT-ND5, MT2A, MYO1E, NKAIN3, NRXN1, NRXN3, NTM, PARD3B, PLXDC2, PRIMA1, PRKG1, PTPRJ, PTPRZ1, QKI, RACK1, RPL10, RPL10A, RPL11, RPL12, RPL13, RPL13A, RPL14, RPL15, RPL18, RPL18A, RPL19, RPL21, RPL23, RPL23A, RPL27, RPL27A, RPL28, RPL29, RPL3, RPL30, RPL31, RPL32, RPL34, RPL35, RPL35A, RPL36, RPL37, RPL37A, RPL38, RPL39, RPL4, RPL41, RPL5, RPL6, RPL7, RPL7A, RPL8, RPLP0, RPLP1, RPLP2, RPS11, RPS12, RPS13, RPS14, RPS15, RPS15A, RPS16, RPS18, RPS19, RPS2, RPS20, RPS23, RPS24, RPS25, RPS27, RPS27A, RPS28, RPS29, RPS3, RPS3A, RPS4X, RPS5, RPS6, RPS7, RPS8, RPS9, RPSA, SAMD5, SAMHD1, SAT1, SCN7A, SEMA3C, SH3RF3, SLC35F1, SMC4, SORBS1, SPARC, SRGN, STARD13, TGFBR2, TOP2A, TPT1, UBA52, USP53, VIM, VMP1, XKR4, ZEB2, ZNF536

Column: media-6.xlsx-Top_genes_each_iNMF-Table_S5_Genes_differentially_enriched_in_each_malignant_cell_cluster
Genes (98): ANLN, APOLD1, ARHGAP11A, ASPM, ATAD2, AURKA, AURKB, BIRC5, BLM, BRCA2, BRIP1, BUB1, BUB1B, C21orf58, CCNB1, CDC25C, CDCA2, CDK1, CDKN3, CENPE, CENPF, CENPK, CEP128, CEP152, CEP55, CIP2A, CIT, CKAP2, CKAP2L, DEPDC1, DEPDC1B, DIAPH3, DLGAP5, DTL, ECT2, ESCO2, EXO1, EZH2, FANCI, FOXN4, GAS2L3, GTSE1, HMGB2, HMMR, IQGAP3, KIF11, KIF14, KIF15, KIF18A, KIF18B, KIF20A, KIF20B, KIF23, KIF2C, KIF4A, KIFC1, KNL1, KPNA2, MAD2L1, MELK, MIS18BP1, MKI67, MXD3, MYBL2, NCAPG, NCAPG2, NCAPH, NDC80, NEIL3, NEK2, NOSTRIN, NUF2, NUSAP1, PARPBP, PBK, PIF1, PIMREG, POLQ, PRC1, PRR11, PTTG1, RACGAP1, RAD51AP1, RFC3, RRM2, RTKN2, SGO1, SGO2, SMC4, SPC25, SYNE2, TACC3, TOP2A, TPX2, TROAP, TTK, TYMS, UBE2C

Column: media-6.xlsx-Top_genes_each_iNMF-Unnamed_1
Genes (94): ADCY8, ADGRL2, ANKRD30BL, ANKS1B, ANO4, ARPP21, ASIC2, ATP2B4, ATRNL1, BACH2, CACNB2, CADPS, CCDC85A, CDH10, CDH18, CDH8, CHRM2, CLSTN2, CNTN3, CNTN5, CNTNAP2, CNTNAP5, CSMD1, CSMD2, DAB1, DCC, DLG2, DLGAP1, DLGAP2, DOK6, DPYD, DSCAM, DYNC1I1, ELMO1, EPHA6, FMN1, FRMD4A, GABRB1, GALNT13, GPC6, GRIA1, GRID2, GRIP1, GRM7, IL1RAPL1, IQCJ-SCHIP1, KAZN, KCNIP1, KCNQ3, KCTD16, KHDRBS3, KIRREL3, KLHL29, LRP1B, LRRC4C, LRRC7, LSAMP, LUZP2, MACROD2, MDGA2, MMP16, NAV3, NEBL, NEDD4L, NLGN1, NREP, NRG3, NTRK2, NTRK3, OXR1, PAM, PCDH15, PCDH9, PDE4B, PDE4D, PLCB1, PLD5, PPP2R2B, PRICKLE1, PTPRD, PTPRG, PTPRT, SGK1, SHISA9, SLC8A1, ST6GALNAC3, TAFA1, TENM2, TMTC1, TMTC2, TRMT9B, UNC5D, VSNL1, ZNF385D

Column: media-6.xlsx-Top_genes_each_iNMF-Unnamed_2
Genes (100): ACTB, ACTG1, APOO, ATP5F1E, BAIAP2L1, CHCHD2, COX4I1, EEF1A1, EEF1B2, EEF2, EIF1, FAU, FTH1, FTL, GAPDH, HINT1, MAMDC2, MZT2B, NACA, OOEP, PFDN5, PLEKHA7, PTMA, RACK1, RPL10, RPL10A, RPL11, RPL12, RPL13, RPL13A, RPL14, RPL15, RPL18, RPL19, RPL21, RPL23, RPL23A, RPL27, RPL27A, RPL28, RPL29, RPL3, RPL30, RPL32, RPL34, RPL35, RPL35A, RPL36, RPL36AL, RPL37A, RPL38, RPL4, RPL41, RPL5, RPL6, RPL7, RPL7A, RPL8, RPLP0, RPLP1, RPLP2, RPS11, RPS12, RPS13, RPS14, RPS15, RPS15A, RPS16, RPS18, RPS19, RPS2, RPS20, RPS23, RPS24, RPS25, RPS27, RPS27A, RPS29, RPS3, RPS3A, RPS4X, RPS5, RPS6, RPS7, RPS8, RPS9, RPSA, SERF2, SLC25A6, TMSB10, TMSB4X, TOMM7, TPT1, TUBB, TUBB2B, TXNRD1, UBA52, UBB, UQCRB, YBX1

Column: media-6.xlsx-Top_genes_each_iNMF-Unnamed_3
Genes (88): ADAMTS9, ADAMTSL1, ADGRB3, ALDH1A1, ANXA1, ANXA2, ARHGAP15, ARHGAP24, ARHGAP42, CDH19, CHL1, CHST9, CNKSR3, COBL, COL18A1, COL4A1, COL4A2, COL5A1, COL5A2, COL8A1, CYP7B1, DISC1, DMD, DOCK1, DOCK5, EPB41L2, ETS1, FIGN, FNDC3B, FOXO1, FRMD4A, GALNT17, GLIS3, GULP1, HMCN1, HYCC1, IL1RAP, IL1RAPL1, IL1RAPL2, INSC, ITGA1, KCNS3, KIAA1217, KIRREL3, LARGE1, LPP, LRMDA, MAML2, MEF2C, MYO1E, NAALADL2, NAV2, NIBAN1, NKAIN3, NRXN3, NTM, OLFML2A, PAPPA, PARD3B, PDGFC, PLAT, PLEKHG1, PLP1, PLXDC2, PRKD1, PTPRE, PTPRZ1, QKI, RAI14, RELN, SAMD12, SAMD5, SASH1, SEMA3C, SH3RF3, SIPA1L2, SLC35F1, SNTB1, SORCS1, STARD13, TANC1, TGFBR2, UBASH3B, USP53, UTRN, XKR4, ZEB2, ZNF536

Column: media-6.xlsx-Top_genes_each_iNMF-Unnamed_4
Genes (54): ADAMTS12, AGBL1, ARHGAP10, CACNA1C, CACNB2, CALN1, CAMKMT, CARMIL1, CCSER1, CEP112, CNBD1, COL21A1, CORIN, DACH1, DPP10, EML6, ERBB4, EYS, FHIT, GABRG3, GMDS, GPC5, GPC6, HDAC9, IL12RB2, ITGBL1, ITPR2, KCNMB2, LHFPL3, MAST4, MEGF11, MGAM, MYRIP, NFE2L3, NR3C2, OPRM1, PARD3B, PEX5L, PRKG1, PRKN, PTCHD4, PXDNL, RALYL, SHISA6, SLC9A9, SPON1, STK33, STPG2, SUGCT, THRB, TMEM232, TRHDE, USH2A, WDR49

Column: media-6.xlsx-Top_genes_each_iNMF-Unnamed_5
Genes (99): ACTA2, ADAMTS1, ADGRF5, ALDH1A3, B2M, BGN, C7, CAV1, CAVIN1, CCDC80, CCL2, CCN1, CCN2, CFH, COL12A1, COL15A1, COL18A1, COL1A1, COL1A2, COL3A1, COL4A1, COL4A2, COL5A1, COL5A2, COL6A2, COL6A3, CRIM1, CRISPLD2, DCN, EDIL3, EDNRA, EGFR, EMP1, EPS8, F2R, FN1, FSTL1, GNG11, HES1, HLA-A, HLA-B, HLA-E, HSPG2, ID3, IFITM2, IFITM3, IGFBP4, IGFBP5, IGFBP7, IL1R1, IL32, INHBA, KLF2, LGALS1, LHFPL6, LUM, MFGE8, MGP, MSRB3, MT2A, MYL9, NFIA, NID1, NR2F2, PDGFRB, PDLIM1, POSTN, PRKG1, PRRX1, PRSS23, S100A10, S100A11, SASH1, SERPINE1, SERPINH1, SLC2A3, SPARC, SPARCL1, SPRY1, SULF1, TAGLN, TFPI, TGFBI, TGFBR2, TGM2, THBS1, THBS2, TIMP1, TINAGL1, TM4SF1, TNC, UACA, VCAM1, VCAN, VIM, VWA1, YBX3, ZFP36, ZFP36L1

Column: media-6.xlsx-Top_genes_each_iNMF-Unnamed_6
Genes (99): ACHE, ACTB, ACTG1, ARHGDIA, ATP1B1, ATP6V0B, B2M, BASP1, BEX1, CALM1, CALM3, CALY, CDKN2D, CFL1, CHGA, CHGB, CHRNA3, CKB, CLU, CTSB, CYB561, DBH, DKK3, DYNLL2, ECEL1, EEF1A2, ENO2, FASN, GAP43, GAPDH, GNAS, HSP90AA1, HSP90AB1, HSPA8, IDS, INA, JPT1, KIF1A, KIF5A, MAP1A, MAP1B, MARCKS, MARCKSL1, MLLT11, NDRG4, NEFH, NEFL, NEFM, NNAT, NPY, NSG1, NSG2, OLFM1, PCSK1N, PEBP1, PEG10, PGAM1, PGM2L1, PHOX2A, PHOX2B, PKM, PMP22, PRDX5, PRPH, PSAP, PTMS, PTPRN, RAMP1, RGS4, RNF187, S100A6, SARAF, SCG2, SELENOW, SERINC1, SNCG, SOD1, SPOCK2, STMN1, STMN2, STMN4, SYT4, THY1, TIMP2, TMEM35A, TMX4, TPI1, TSPAN7, TUBA1A, TUBA1B, TUBB, TUBB2A, TUBB2B, UBB, UCHL1, VAT1, YWHAB, YWHAG, YWHAH

Column: media-6.xlsx-Top_genes_each_iNMF-Unnamed_7
Genes (93): ADGRB3, AGBL4, ALCAM, ARHGEF28, ATRNL1, BMPR1B, CACNA2D3, CADM2, CADPS, CAMK4, CCBE1, CCSER1, CDK6, CHRNA7, CNGB1, CNTN1, CNTNAP2, DBH, DCC, DMD, DPP6, DPYD, EBF1, EFNA5, ELAVL2, ELAVL4, ENOX1, EPHA5, FGF13, FRMD4A, GCH1, GPR158, GRIA1, GRIA4, GRIP1, GRM8, HDAC9, HECW2, HS3ST5, ITGA8, KCNB2, KCND2, KCNH7, KCNQ5, LRRC4C, LRRN3, MAOA, MGAT5, NAV3, NCAM2, NEGR1, NELL2, NRCAM, NRP1, NXPH1, OSBPL3, PAG1, PCDH7, PCLO, PLCL1, PRKCA, PRKCB, PTPRD, RAB3C, RBFOX1, RGS5, RGS7, ROBO1, ROBO2, RYR2, SDK1, SEMA6D, SEZ6L, SLC18A1, SLC8A1, SLCO3A1, SLIT2, SLIT3, SORCS1, SOX5, SPOCK1, STAC, SYT1, TENM3, TFAP2B, THSD7A, TMEM132C, TOX, TSHZ2, UNC5C, VSTM2A, ZFPM2, ZNF804A

Column: media-6.xlsx-Top_genes_each_iNMF-Unnamed_8
Genes (96): ABHD3, ADM, AKAP12, ARC, ATF3, ATP1B3, BAG3, BHLHE40, BTG2, C11orf96, CDKN1A, CDKN1C, CEBPB, CEBPD, CITED2, CLIC1, CYCS, DDIT3, DDIT4, DEPP1, DLK1, DNAJB1, DUSP1, DUSP10, DYNLL1, EGR1, EIF1, EPAS1, FOS, FOSB, FOSL2, GADD45A, GADD45B, GADD45G, GEM, GNAS, H1-0, H1-10, H1-2, H2AC6, H3-3B, HSP90AA1, HSP90AB1, HSPA1A, HSPA1B, HSPA5, HSPA6, HSPA8, HSPB1, HSPH1, ID1, ID2, IDI1, IER2, IER3, IER5, JUN, JUNB, JUND, KHDRBS3, KLF6, LMNA, LURAP1L, MAFB, MRFAP1, NDRG1, NPAS4, NR4A1, NR4A3, ODC1, PAM, PCBP1, PDLIM3, PHLDA1, PLCG2, PMAIP1, RASD1, RGS2, RHOB, RPL36AL, SARAF, SAT1, SESN2, SOCS3, SOD1, SRP14, TENT5A, TUBB4B, TXNIP, UBB, UBC, VEGFA, YWHAB, ZFP36, ZFP36L2, ZNF331

Column: media-6.xlsx-Top_genes_each_iNMF-Unnamed_9
Genes (95): AHNAK, AKAP12, ARHGAP36, ARHGDIA, ATP1B1, ATP2B4, B2M, CALM1, CAMK2N1, CD24, CD44, CHGA, CHGB, CHRNA3, CLU, CST3, CTSB, CYB561, DBH, DHFR, DKK3, DLK1, DPYSL3, DSEL, DYNLL2, EEF1A2, EEF2, FASN, GNAS, HLA-A, HSP90AB1, IDS, IFI6, IGFBP5, JUND, KIF1A, KIF5A, KIF5C, MAP1A, MAP1B, MARCKS, MDK, MT-ATP6, MT-ATP8, MT-CO1, MT-CO2, MT-CO3, MT-CYB, MT-ND1, MT-ND2, MT-ND3, MT-ND4, MT-ND4L, MT-ND5, MT-ND6, NDRG4, NES, OLFM1, OXR1, PCLO, PCSK1N, PEG10, PHOX2B, PMP22, PRNP, PRUNE2, PSAP, PTMS, PTPRN, RAB3B, RASGEF1B, RPL23, RPL37A, RPS18, RPS27A, RPS29, SARAF, SCD, SCG2, SCN3B, SERINC1, SFRP1, SLC25A6, SLIT3, SPOCK2, SYT4, TIMP2, TMX4, TOMM7, TSHZ2, TSPAN7, VAT1, VSTM2A, YWHAG, ZFHX4

Column: media-6.xlsx-Top_genes_each_iNMF-Unnamed_10
Genes (99): ACTB, AHNAK, ALDH1A1, ANXA1, AOAH, APOC1, APOE, ARHGAP15, ARHGAP18, B2M, BIRC3, C1QA, C1QB, C1QC, CD52, CD68, CD74, CD86, CD93, CEBPB, CEBPD, COTL1, CSF3R, CST3, CTSB, CTSC, CXCR4, CYTIP, DOCK2, DOCK8, FGL2, FLI1, FTH1, FTL, FYB1, GPNMB, GSTP1, GYPC, HLA-A, HLA-B, HLA-C, HLA-DPA1, HLA-DPB1, HLA-DQA1, HLA-DRA, HLA-DRB1, HLA-E, HMOX1, IFITM2, IFITM3, IKZF1, IL7R, INPP5D, ITGA4, ITGAX, KCTD12, LAPTM5, LGALS1, LTB, LYN, LYZ, MAFB, MRC1, MS4A6A, MSR1, NPC2, PECAM1, PFN1, PSAP, PTPRC, RBM47, RGCC, RGS1, RHOH, RNF144B, S100A10, S100A11, S100A4, SAMSN1, SAT1, SELENOP, SH3BGRL, SH3BGRL3, SLC1A3, SLC2A3, SPARC, SPP1, SRGN, SYK, TGFBI, TMSB4X, TNFAIP3, TPT1, TYROBP, VCAM1, VIM, ZFP36, ZFP36L1, ZFP36L2

Column: media-6.xlsx-Top_genes_each_iNMF-Unnamed_11
Genes (89): ABCB1, AFF3, ALK, ANKFN1, ATP2B4, BACH2, BMPR1B, CACNA2D3, CAMK4, CCND1, CFAP61, CHRM3, CHRNA7, CNKSR2, CNTNAP4, CPNE8, CREB5, DGKB, DLG2, DLGAP2, DUSP10, EBF1, ELL2, EPB41L3, EYA1, EYA4, FGF14, FMN1, GNAS, HRH1, HRK, HS6ST2, KAZN, KCNQ3, KCNQ5, KIF5C, KLHL13, LHFPL6, LPP, LURAP1L, MAP7, MAPK4, MEIS2, MGAT5, NCKAP5, NEDD4L, NFIB, NREP, NSG2, NXPH1, NYAP2, PAM, PAPPA, PIK3R1, PLXNA4, PMP22, PRICKLE1, PTCHD1, PTPRM, RBFOX1, RYR2, SCG2, SESN3, SEZ6L, SFRP1, SHISA9, SLC44A5, SLIT3, SOX4, SOX6, SPOCK1, SRPX2, ST6GALNAC5, STMN4, SYTL4, TENM3, THSD4, THSD7A, TIMP2, TMEFF2, TMEM132C, TRPM3, TSHZ2, UNC5C, UNC5D, VAT1L, XYLT1, ZBTB7C, ZEB2

Column: media-6.xlsx-SCENIC_TF_activity-Table_S5_Groupwide_SCENIC_TF_activity_enrichment
Genes (213): ARID3A, ATF3, ATF5, BACH1, BATF, BCL3, BHLHE22, BHLHE40, BRCA1, CDX1, CEBPB, CREB3L1, CREB3L2, CREM, CSNK2B, CTCF, CUX1, CUX2, DBP, DDIT3, DLX4, DLX5, E2F1, E2F2, E2F3, E2F7, E2F8, EGR1, EGR2, EGR3, EGR4, ELF1, ELK1, ELK3, ELK4, EMX2, EP300, ERG, ESRRA, ESRRG, ETS1, ETV2, ETV4, ETV7, EZH2, FLI1, FOS, FOSB, FOSL1, FOSL2, FOXA1, FOXC1, FOXD2, FOXF1, FOXL1, FOXM1, FOXO1, FOXO3, FOXP2, GATA1, GATA6, GLIS2, GSC, HAND2, HDAC2, HES1, HIC1, HLF, HMGA1, HMX1, HOXA7, HOXB2, HOXB6, HOXC4, HOXC5, HOXC8, HOXC9, HOXD10, HOXD11, HOXD13, IKZF1, IRF1, IRF2, IRF3, IRF4, IRF7, IRF8, IRF9, ISL1, JDP2, JUN, JUNB, KDM5B, KLF11, KLF17, KLF2, KLF3, KLF4, KLF6, KLF7, KLF9, LBX2, LHX8, LMO2, MAF, MAFF, MAFG, MAFK, MAX, MAZ, MEF2C, MEIS1, MLX, MXD4, MYBL1, MYBL2, MYC, MYCN, NELFE, NFATC1, NFATC2, NFE2L1, NFE2L2, NFIC, NFIL3, NFKB1, NFKB2, NFYA, NFYB, NKX6-2, NONO, NPDC1, NR2C2, ONECUT1, PAX3, PGAM2, PHOX2A, PHOX2B, PKNOX1, POLE3, POU2F2, PRDM1, PRDM16, PRDM4, PURA, RAD21, RARG, RB1, REL, RELB, REST, RFX8, RUNX2, RUNX3, RXRG, SAP30, SETDB1, SHOX2, SIN3A, SIX6, SMARCA4, SMARCB1, SOX10, SOX11, SOX17, SOX2, SOX6, SOX8, SPI1, SPIB, SPIC, SREBF1, STAT1, STAT2, STAT3, STAT6, TBP, TBX15, TBX20, TCF12, TCF4, TCF7, TCF7L2, TEAD1, TEAD2, TFAP2B, TFDP1, TFE3, THRA, THRB, TLX2, TPI1, TRIM28, TWIST1, VEZF1, WT1, XBP1, XRCC4, YBX1, ZBTB14, ZBTB7A, ZBTB7B, ZEB1, ZNF155, ZNF226, ZNF284, ZNF333, ZNF358, ZNF449, ZNF513, ZNF579, ZNF831, ZNF836
